Gene lists read by software from the paper's tables and supplementary files (Rummagene). Names were converted to human gene symbols, whatever the organism studied; row order is not kept.

Genes (16): AGK, ASCL1, CREB3L2, DGKI, FHL2, MNS1, MRPS9, NEDD4, PAH, PTPDC1, RBFOX1, SSBP1, TCF12, TGFBRAP1, UXS1, WEE2
Column: mmc1.xlsx-Fat_trait-Input

Paper: PMC12008572
